Gene lists read by software from the paper's tables and supplementary files (Rummagene). Names were converted to human gene symbols, whatever the organism studied; row order is not kept.

Genes (6): DNMT3A, SRSF2, ASXL1, JAK2, IDH2, U2AF1
Column: 41375_2023_2072_MOESM1_ESM.docx-2-Gene
Caption: at HSCT was 62.4 (range 31.6–76.4) years. For further patients’ characteristics see Supplementary Tables **S1**  Supplementary Information

Paper: PMC10776391
